Paper: PMC10216849
Source: Rummagene, which extracts columns of genes from supplementary tables. Genes are given as human symbols even where the study used another organism, and not in the table's order.

Column: cancers-15-02808.pdf-2-Unnamed_1
Genes (8): SIRT1 HDAC9 SIRT5 SIRT7 SIRT2 SIRT4 SIRT6 SIRT3
